Gene lists read by software from the paper's tables and supplementary files (Rummagene). Names were converted to human gene symbols, whatever the organism studied; row order is not kept.

Genes (18): USP4, TNFAIP3, USP26, USP14, USP19, USP22, USP2, USP10, USP33, USP20, USP44, USP36, OTUD1, USP38, USP39, USP12, UCHL1, USP7
Column: ERC140516.nxml--DUBs
Caption: scratched the surface of the many roles that DUBs may play in these cancers (**Table 1**)  DUBs in endocrine cancersUSP2USP7USP10USP12USP14USP19USP22USP26USP39UCHL1USP2aUSP36USP44OTUD1USP20USP33A20USP4USP38

Paper: PMC4304536
